Source: Rummagene, which extracts columns of genes from supplementary tables. Genes are given as human symbols even where the study used another organism, and not in the table's order.

Genes (43): BLK BLNK BTLA CCL5 CCR6 CCR7 CD180 CD19 CD200 CD22 CD5 CD79A CD79B CD81 CDKN2A CLEC4C EBF1 FCER2 FCGBP FCRL2 FCRL5 FCRLA GNG7 HLA-DOA HLA-DOB HLA-DQA2 HS3ST1 IGFBP4 IGLL1 IL4R IL6 IL9R JCHAIN JUP LY9 MS4A1 PNOC POMC TCL1A TLR10 TLR3 TRAF5 ZHX2
Column: pone.0169624.s015.docx-0-Annotation
Caption: monocytes following IL-10 treatment [39] suggesting the occurrence of regulatory monocytes in this group (**S11 Table**)  Annotation enrichment analysis of genes with significantly higher differential expression in M2-M12 samples of patients treated with Tacrolimus relative to the Sirolimus group.Only the first 15 annotations with the highest statistical significance are shown.(DOCX)  Click here for additional data file

Genes (88): ABLIM1 AQP3 BCKDHB BCL2 BLK BLNK BTLA CARD11 CCR5 CCR7 CCT3 CD19 CD2 CD22 CD28 CD3D CD3G CD40LG CD5 CD52 CD6 CD70 CD79A CD79B CD8A CD96 CLCF1 CTLA4 CXCR3 DENND2D DPP4 DTX1 FAM153A FCER2 FCGBP FCRL2 FCRL3 FLT3LG FYN GPR183 GZMK HLA-DOA HLA-DQA2 HLTF ICOS IGFBP3 IL2RA IL7R ITGB7 ITK LAG3 LAT LAX1 LCK LEF1 LY9 MAL MS4A1 NEFL NELL2 NFATC2 NR4A1 PLCG1 PLEKHA1 PRKCQ PTCH1 RASGRP1 RCAN2 RHOH RORC RPL14 RPL23 RPL35 RPL9 RPS21 RPS27 RPS27A RPS6 RPSA SLAMF1 STAT4 TCF7 TCL1A TNFRSF25 TRA TRAT1 ZAP70 ZBTB32
Column: pone.0169624.s010.docx-0-Annotation
Caption: three-fold differential expression (S4 and S5 Tables) were subjected to an annotation enrichment analysis (**S6 Table**)  Annotation enrichment of genes with significantly higher differential expression in pre-Tx samples compared with samples collected three weeks after Tx.Only the first 15 annotations with the highest statistical significance are shown.(DOCX)  Click here for additional data file

Paper: PMC5234822
